Paper: PMC3116071
Gene lists read by software from the paper's tables and supplementary files (Rummagene). Names were converted to human gene symbols, whatever the organism studied; row order is not kept.

Column: v1.xml-Table_2-Gene
Genes (64): ERCC5, ERCC2, GGH, MLH1, RRM1, UGT1A7, ATR, ERCC1, DPYD, GPT, GABRA4, UGT1A1, EPC2, SLC29A1, ABCB1, TP53, MTHFR, ABCG2, FGFR4, CES2, UMPS, SERPINA3, TP73, EGFR, PARP1, EGF, XPA, MMP3, PMS2, CCND1, XRCC1, CDA, MET, GSTP1, DNM3, PTGS2, TENT4A, ATM, MAPK10, GNAS, MDM2, TYMP, GSTM1, MSH2, CHEK1, CDKN2A, IQGAP2, TYMS, NOS3, ELOC, CYP3A5, KRAS, CDC5L, DCTD, RAD51, XRCC2, ABO, CHRNA3, BORCS5, SERPINA1, TGM3, ERBB2, IL1RN, XRCC3

Column: v1.xml-Table_4-Gene
Genes (22): CDKN1A, UGT1A7, CHRNA3, UGT1A1, GSTP1, ERCC5, DCTD, XRCC1, CDA, SLC29A1, IQGAP2, GPT, MMP3, TYMS, CDKN2A, MSH2, GABRA4, ERCC1, MET, GGH, XRCC2, SERPINA3
